Gene lists read by software from the paper's tables and supplementary files (Rummagene). Names were converted to human gene symbols, whatever the organism studied; row order is not kept.

Genes (9): MTR, CHDH, CBS, MTHFD1, PEMT, MTHFR, MTRR, BHMT, CTH
Column: pone.0193298.s001.docx-0-Gene
Caption: SNP Taqman probes (Applied Biosystems, Carlsbad, CA) for selected SNPs in the folate pathway (**S1 Table**)  SNPs in the folate pathway examined in this study.(DOCX)  Click here for additional data file

Paper: PMC5825090
